Paper: PMC8388491
Source: Rummagene, which extracts columns of genes from supplementary tables. Genes are given as human symbols even where the study used another organism, and not in the table's order.

Column: animals-11-02153.nxml--Gene
Caption: of specific amplification. Cycling conditions for different primers and their sequences are given in **Table 1**  Primer sequences of phenotypic markers (F: Forward and R: Reverse) and the length of the amplicon in base pairs (bp)CD73CD90CD34CD45BGLAPBGNPPARG
Genes (7): BGLAP BGN CD34 NT5E PPARG PTPRC THY1
